Source: Rummagene, which extracts columns of genes from supplementary tables. Genes are given as human symbols even where the study used another organism, and not in the table's order.

Genes (26): ABCA7 ADGRE1 ADGRG1 APOE CCR5 CD14 CD19 CD38 CD4 CD74 CEACAM8 CLEC7A CR1 CSF1R CX3CR1 CXCR3 HTATIP2 IL6 IL6ST IRF4 IRF8 ITGB3 S100A9 THBD TNF TREM2
Column: 41467_2022_34719_MOESM4_ESM.xlsx-Figure_1G-Unnamed_1

Genes (26): AXL CCR2 CD163 CD274 CD4 CD44 CD47 CD68 CLEC12A CSF2 CSF2RA FAS FCGR1A HAVCR2 ICAM1 IL1B LRP1 MRC1 MS4A4A NCAM1 NFATC2 P2RY12 SIGLEC1 SPP1 TIMD4 TMEM119
Column: 41467_2022_34719_MOESM4_ESM.xlsx-Figure_2F-Unnamed_1

Genes (24): AXL CCR2 CD163 CD4 CD44 CD47 CD68 CLEC12A CSF2 CSF2RA FAS FCGR1A HAVCR2 IL1B LRP1 MRC1 MS4A4A NCAM1 NFATC2 P2RY12 SIGLEC1 SPP1 TIMD4 TMEM119
Column: 41467_2022_34719_MOESM4_ESM.xlsx-Figure_2G-Supplementary_Table_8_The_differential_analysis_of_marker_expressions_between_cluster_16_and_cluster_20_Mann-Whitney_U_test_5_FDR_Fig_2G

Genes (5): CD274 CSF2RA ICAM1 NFATC2 TIMD4
Column: 41467_2022_34719_MOESM4_ESM.xlsx-Figure_2I-Unnamed_2

Genes (28): ADGRG1 CCR2 CCR5 CCR6 CD14 CD19 CD33 CD36 CD38 CD4 CD68 CD8A CR1 CSF1R CXCL8 CXCR3 FAS FCGR1A ICAM1 IL10 IRF4 IRF8 NCAM1 P2RY12 PTPRC SPP1 THBD TNF
Column: 41467_2022_34719_MOESM4_ESM.xlsx-Figure_5G-Supplementary_Table_10_The_differential_analysis_of_marker_expressions_between_cluster_1_and_cluster_4_Mann-Whitney_U_test_5_FDR_Fig_5G

Genes (11): ABCA7 CCR5 CD14 CD22 CD4 CD44 CD86 CXCR3 IRF8 PTPRC SIGLEC1
Column: 41467_2022_34719_MOESM4_ESM.xlsx-Figure_7E-Unnamed_1

Genes (18): ABCA7 ADGRE1 ADGRG1 CCL2 CCR5 CD14 CD22 CD4 CD44 CD86 CXCR3 HTATIP2 IRF8 ITGB3 NCAM1 PTPRC S100A9 SIGLEC1
Column: 41467_2022_34719_MOESM4_ESM.xlsx-Figure_7F-Unnamed_2

Genes (8): CD14 CD47 CD68 CD9 ICAM1 ITGB2 MS4A4A P2RY12
Column: 41467_2022_34719_MOESM4_ESM.xlsx-Figure_8E-Unnamed_1

Genes (12): CD163 CD33 CD47 CD68 CD9 CSF2RA FCGR1A ICAM1 ITGB2 LRP1 MRC1 P2RY12
Column: 41467_2022_34719_MOESM4_ESM.xlsx-Figure_8F-Unnamed_2

Paper: PMC9684147
